Gene lists read by software from the paper's tables and supplementary files (Rummagene). Names were converted to human gene symbols, whatever the organism studied; row order is not kept.

Genes (14): CCDC39, CCDC40, CCNO, DNAAF11, DNAAF3, DNAAF5, DNAH11, DNAH5, DNAI1, DNAI2, DRC2, ODAD1, ODAD4, RPGR
Column: v1.xml-Table_1-Genotypea

Paper: PMC13547882
